Paper: PMC5335770
Gene lists read by software from the paper's tables and supplementary files (Rummagene). Names were converted to human gene symbols, whatever the organism studied; row order is not kept.

Column: 12859_2017_1500_MOESM4_ESM.xlsx-Sheet1-Additional_file_2
Genes (30): BAG3, BTNL3, C1S, CASP9, CCNA2, DBNL, EFHD2, EIF3I, ESR2, FOXK1, KIF1A, MCL1, MIA2, NR0B2, NR1D1, OXSR1, PLK4, PPARA, PTK2B, RAB20, RAB3IL1, RASD1, RHOG, SLK, STAT1, STAT4, THRB, TNNC2, TONSL, ULK1
